Paper: PMC4990699
Source: Rummagene, which extracts columns of genes from supplementary tables. Genes are given as human symbols even where the study used another organism, and not in the table's order.

Column: ncomms12436-s2.xlsx-Ark1-Unnamed_1
Caption: Supplementary Data 1Up- and downregulated genes after miR-625-3p induction in SW620 cells
Genes (341): FBXO32, NFIA, MAP2K6, SHANK1, GALNT10, LIF, H2BW1, CYP27C1, GJB3, EMP1, PLCB4, GJD4, FRMD7, TSPAN12, IDI2, NKAIN2, CDS1, MAP2, ADGRL2, ARMC3, THBS2, SPANXN2, CD163, PGR, GPX8, NOX4, IRF8, ABCA3, IRAG2, RYR2, IFIT1B, OLFM4, COMMD8, TNNI3, PDE8B, COL6A1, TRIM7, CELA1, FAIM2, OR1D4, WDR49, NUDT6, VTCN1, SYCP2, ST6GALNAC3, PCSK1, ITPKA, ITGA3, SAMD9, MID2, APOH, MMP24, ABCA12, RHOJ, NFE2L3, SMCO2, CCDC190, GC, C6orf132, GRB10, SNAP25, RNF125, C8B, ABCA4, SLPI, LIPC, RFX4, ANKRD55, SYTL2, AVPR1A, GCNT1, MEST, ABCA6, PAFAH1B2, ANXA10, NIBAN1, NFIB, CHRNB2, CRABP1, CACNG2, MXI1, HAS1, XKR7, HAAO, THBS1, NRGN, OR1M1, TAFA3, PPFIA2, DYRK1B, P3H2, OLFML3, PLEKHB1, GRTP1, XKR9, AQP3, PTGR1, ADAMTS19, ENC1, INPP4B, RGS4, TPBG, CELA3A, SERPINE3, VCAM1, LIX1, NT5E, PLAU, HEY2, CADM1, CXCL13, SLC2A3, PCP4, IRAK2, NCKAP1L, SH3RF2, SRARP, CHGB, SSX1, HTR5A, ZNF541, CDH3, RBM24, PLOD2, KLK1, CLCA4, PTPRS, IFITM5, SOX5, ATP6V0A4, DTX3, EDEM3, GPR183, CHGA, KLRC3, FAM3B, PCK1, CYTL1, PARD3B, DPYSL5, FNBP1, FABP6, WFDC2, SPART, ANXA1, GPR155, MUCL1, MSI1, INS-IGF2, EGFR, SVEP1, PLAUR, LRRTM1, PRKCQ, NAALADL1, SKOR2, TMEM25, SLC17A2, FOXP2, TMEM91, SCG2, SETBP1, TSPAN19, TMEFF2, KLK10, AK5, MCTP1, DES, KRTAP3-3, DGCR6, CHRNA3, SPON1, CPLX2, NT5C1A, TLR4, CD55, MCHR2, SLC16A4, DENND2C, TSPAN5, IQCH, LHX9, DISP3, DMRT3, SCG3, PALM2AKAP2, POU2AF3, ITGB7, TRABD2A, NEK3, DDIT4, LAMA2, DDAH1, KRTAP3-2, FBN1, GPC6, LRIT1, ADAMTS18, KIZ, RAP2B, GPR171, SYN1, ABHD1, AMIGO2, TDRD9, TNIP3, FZD1, CACNA1C, RCN1, DCLK1, POU3F2, TERF2IP, EDAR, ADAMTS9, EPHA4, B4GALT6, KLRC2, TMEM150C, HIVEP3, EFCAB13, HYCC1, B3GALT5, ARMCX2, SNAI2, PSD2, PRRG4, KLHL29, PTHLH, ALS2CL, MTNR1A, ANK1, SLC2A12, OGDHL, KRTAP3-1, FAM171B, SGPP2, ENTPD3, ITPR2, ZNF763, COL8A1, VWA5B2, B3GALT2, GREB1L, PCDHB5, ZNF423, RASSF4, GNAO1, CPA5, NUP35, CATSPERE, PPP1R3A, SLC6A5, TENT5C, RHOXF1, CELF4, NMI, TEX11, USP2, GABBR2, FKBP14, CSRP2, RESP18, DOCK8, PTPN13, ABAT, DEFA5, NRCAM, TLL1, PIGC, ZNF583, UNC13A, DRAM1, HBEGF, CGNL1, GSTA1, CTSV, SLC30A3, SERPINB5, CNTN1, SEC14L5, RMND5A, THSD7A, STPG2, ST18, KCNQ5, EREG, MALL, SMOC2, NLRC5, FLRT3, TRPC1, CNTNAP4, SCGB2A1, DHRS3, PHTF2, TNP1, IL20, NPC1L1, PROM1, ABCA9, IL18, POU4F1, ADAMTSL3, ACTL6B, TAT, SRL, CD3E, KCNIP4, ACOXL, LRRN1, GABRA3, CPE, EFNB1, BCL11A, CA10, ITPR1, MT3, TP63, SALL3, PLEKHH2, TNFSF15, GUCA1B, TEX15, MAPK8IP1, HOXD9, CSMD1, DSEL, XDH, GALR2, EFHD1, TLR3, MAOB, SLC39A8, NMNAT2, CPOX, CACNB4, PDE4B, DDX60L, CTIF, SCN1A, KCNMA1

Column: ncomms12436-s3.xlsx-Ark1-Supplementary_Data_2_Proteins_dysregulated_after_miR-625-3p_induction_in_HCT116_cells
Caption: Supplementary Data 2Proteins dysregulated after miR-625-3p induction in HCT116 cells
Genes (50): CDK6, STX7, NDUFB5, IMPDH1, ENSA, ASNS, TMEM214, NOL4, RPL37, GDF15, PCK2, GOSR1, ZYX, LMNA, PROCR, NIT1, JUP, MSN, AARSD1, HM13, ARMCX3, INTS11, BCKDK, TNIK, ATP6V0A1, EMG1, SLC2A1, ACSL5, LMNB1, ASS1, PPP3CA, DPYSL2, EIF3J, LMNB2, CSTA, PALLD, JPT1, WASF2, DUSP3, FOXO3, ERC1, DTD1, CAV1, WAPL, S100A4, PLEC, SUCLG2, GOT1, APP, FAM91A1
